Paper: PMC10984533 (part 5 of 5)
Gene lists read by software from the paper's tables and supplementary files (Rummagene). Names were converted to human gene symbols, whatever the organism studied; row order is not kept.

Column: pone.0301447.s012.xlsx-Sheet_1-gene_id
Genes (227): FAXDC2, ABCC1, DNER, ANKH, KCTD15, SERPINB5, KRT5, ELOVL7, SLC39A6, ST3GAL6, TPBG, SLC5A1, CTNNBIP1, VWA2, DLX3, EGLN3, PDE8B, PLXDC2, PID1, GCNT1, BTC, GPR15LG, NMNAT3, COL16A1, MTRR, EPHB6, FAM13C, IL22RA1, TYR, ADAP2, EXPH5, HSD17B12, MMP1, THEM5, ETV7, SPRR2G, TBC1D12, IL36RN, CEBPB, RBBP7, IL33, KLK1, DUSP2, SCPEP1, SELENOI, KRT10, BLMH, GATM, CUX2, LYST, ZSWIM3, FAM8A1, CALML3, BCL11A, ATP7A, SLC60A2, IL36G, AADAC, MALT1, BMP2K, POU3F1, SPTLC3, PSAT1, PEX3, TMEM170B, RMI1, TSHZ2, SLC35F5, HOPX, ORMDL1, NFE2L3, WNK1, PLIN4, ACER1, POLR3G, GJA1, CENPT, GLCCI1, PTGER3, ALOXE3, PRKAB2, TDP2, ALDH2, MFAP5, ASCL2, HSDL2, LIPN, DDHD1, CNTN1, IRS1, DCN, WLS, QPCT, KRT16, ALOX12, SLC7A11, CYP2J2, APCDD1, ANOS1, SPTSSB, MAF, MCC, TOB2, PAWR, TSPAN5, LRCH1, IL6R, NEB, SCUBE2, BTBD3, ABHD6, KLF4, MAPK7, CAT, RELL1, SOX21, SLC8A1, LCP1, C21orf91, C3orf52, GDNF, CLDND1, ARG1, GAN, FYN, ROBO1, NIPAL4, BNIP3, H6PD, FMO5, ZNF662, FLG2, MRS2, FILIP1L, CCSAP, WNT3, ARHGEF26, BTG2, SLC19A3, PRKG1, GPRIN2, LRRN4CL, CDHR1, KRT1, LACC1, SLC31A2, BGN, NLRP10, PLAG1, FOXE1, AMMECR1, ALOX12B, FANCE, ARL5B, MICAL2, ARL5A, ZFP36L2, POU2F3, KRT6B, ACAD9, NMU, CHCHD7, DLX5, HEXIM1, MOCOS, FIGN, MAP2, FBN2, TTC39B, CA6, BNIPL, PLAGL1, FOXN1, RALBP1, SRPK1, WNT4, GNAI1, MLLT11, HYAL4, C14orf132, TMEM123, ID4, FLG, PTGS1, MEGF9, MGLL, SNX21, EBPL, ARHGAP26, CEMIP, L2HGDH, CACNB4, MAPK14, FBXO45, FAM89A, AHNAK2, SPRR2E, PCMTD2, CSNK2A2, PLIN5, PAG1, GSTA4, CREG1, HARS1, MYCBP2, DSC1, CHP2, GPNMB, KRT78, RORA, FBXO28, GGH, ELOVL4, CRLF3, POF1B, SPTSSA, HSD17B2, MREG, ALDH3A2, SLC46A2, CPM, TMEM116, CASZ1, HAL, DLG2, MPHOSPH6, PTPN21

Column: pone.0301447.s012.xlsx-Sheet_2-gene_id
Genes (9): ZBTB16, GPR157, POSTN, SPRR2D, RAB38, PPP2R2C, CAMSAP2, MRPL39, F2RL1

Column: pone.0301447.s012.xlsx-Sheet_3-gene_id
Genes (23): DSG1, NUAK1, KRT77, CLDN1, FNIP2, PMEL, GATA3, SPRR2B, DEGS1, TGFBR3, SLC16A10, TYRP1, KRT6C, SLC44A1, CXCL14, CLEC2A, LYPD6B, MLANA, NEFL, KRT2, IL18, MAFB, TRPM1

Column: pone.0301447.s012.xlsx-Sheet_4-gene_id
Genes (13): PPM1H, BIRC3, PLLP, CNTNAP2, MYCL, RCC2, RFX5, EPPK1, PCGF5, F3, IRX2, PLPP1, VANGL2

Column: pone.0301447.s012.xlsx-Sheet_5-gene_id
Genes (57): KRT79, MVD, RPS26, GBA1, CHRNA9, SLURP1, ZNF675, KLK13, FAM25A, RASAL1, CNFN, OLAH, C2CD4B, PSG4, KLK6, PNPLA5, SPRR1A, IL34, PYDC1, NFATC2, SULT2B1, MCUR1, DNASE1L2, LGALS7, TMEM203, WFDC5, TMEM86A, NDUFB7, PLD3, AZGP1, RPS27, ANXA8, BEX1, MISFA, CDC20, LCE1D, CALML5, NABP1, ARG2, FYB1, RPTN, PSMB3, KLK11, CPA4, GCOM1, BEX2, CASP14, RPS28, C5orf46, COX7B, KLK8, CST6, PLA2G4D, GBP6, WFDC12, IGFL3, SLC15A1

Column: pone.0301447.s013.xlsx-UAB30_Up-Regulated-Supplemental_Table_10a
Genes (36): PAPPA, S100P, SPRR1B, COL1A1, KRT24, AKR1C2, SDCBP2, RPRML, PRSS23, LRP10, MME, IGFBP2, KLK12, TMPRSS11D, MAB21L4, TMPRSS11A, PGCKA1, AGR2, TSTD1, RARRES1, LY6D, PLBD1, STC1, CFTR, SNCG, SLPI, S100A12, SDHC, BIN2, ATP5IF1, SEMA5A, PPP1R15A, FGGY, PI3, GLIS2, MSMB

Column: pone.0301447.s013.xlsx-UAB110_Up-Regulated-Supplemental_Table_10c
Genes (100): CTSB, TCN1, DAPK2, TMCO4, CYP4F3, NCF2, SLC35C1, FBXO32, S100A12, SLPI, DEFB1, FUT3, ARRDC3, KCNN4, CGNL1, SYTL2, MX2, TRIB1, RIPK4, SDCBP2, LPIN1, MYEOV, SEC14L2, BHLHE40, PAPPA, LTBP2, CAMK2N1, RGS3, MMP28, ELK3, CD24, SLC43A2, SIGLEC15, CAPN14, MUC22, CHPT1, RHCG, ITGB6, GCNT3, THSD4, VILL, LRAT, PPP1R15A, CLCA4, MAFF, CSGALNACT1, NR4A2, P2RY2, SLC25A25, REPS1, SPRR3, SIPA1L2, CDKN2D, ERO1A, TMPRSS11B, RNF207, ST6GALNAC1, SCD, RPRML, MAOA, TNFSF9, SLC1A5, C1orf74, ZNF107, TMPRSS11A, PYGB, SEMA5A, SLC13A4, RNF145, UPP1, LRRC4, ETFB, AKR1C2, ALOX5AP, MYO9B, MME, S100A9, FAM3D, LRRFIP1, TBC1D8, S100P, SRGAP1, FAM114A1, S100A7, ADAMTS15, GPX2, ITGA4, EPHA1, SRPX2, LARP6, UNC5B, ARFGEF3, PGCKA1, CCN2, AKAP12, COX7A1, SEPTIN6, SPIN4, KRT13, RIT1

Column: pone.0301447.s013.xlsx-UAB110_Down-Regulated-Supplemental_Table_10d
Genes (39): BTC, HSDL2, ORMDL1, TSHZ2, TGFBR3, SLC8A1, MAF, LYPD6B, RMI1, MLANA, LCP1, TRPM1, GATA3, KRT2, TOB2, H6PD, MCC, ID4, VWA2, PMEL, TYRP1, C21orf91, CLEC2A, GPRIN2, GDNF, KRT6B, HSD17B2, MAPK7, CAT, FNIP2, TYR, KLK1, SLC35F5, C14orf132, SOX21, MICAL2, NMNAT3, GPNMB, GLCCI1
